Paper: PMC3686920
Gene lists read by software from the paper's tables and supplementary files (Rummagene). Names were converted to human gene symbols, whatever the organism studied; row order is not kept.

Column: nihms438359.nxml--Gene_name
Caption: GBA, SMPD1, and TGM1 were significantly upregulated following treatment with Poly (I:C) (Figure 2a, **Table 1**)  Poly (I:C)-induced gene expression changesABCA12GBASMPD1TGM1TNFIL-6TLR3MAVSKRT1KRT14IVLLORFLGSPTLC1SPTLC2UGCGACACAFASNHMGCRHMGCS1FDFT1
Genes (20): ABCA12 ACACA FASN FDFT1 FLG GBA1 HMGCR HMGCS1 IL6 IVL KRT1 KRT14 MAVS SMPD1 SPTLC1 SPTLC2 TGM1 TLR3 TNF UGCG
